Paper: PMC6739962
Gene lists read by software from the paper's tables and supplementary files (Rummagene). Names were converted to human gene symbols, whatever the organism studied; row order is not kept.

Column: 13058_2019_Article_1191.nxml--Gene_symbol
Caption: vivo study results, the size of spheroids was significantly larger in the models overexpressing CRYβB**2**  Fold change in gene expression of CRYβB2-overexpressing cells compared to control cellsIL1RNMMP13IL1BTSHRIGF1CDH11MMP3FLT4ITGB3MMP9VCANSOX10SSTR2CTSLRORBTMEM132ACDH6FGFBP1WNT5BCDH1COL3A1DSPCDKN2AMAP1BTGFB2MST1RDSC2WNT11MTSS1KISS1RITGA7FGFR4
Genes (32): MAP1B MMP9 CDH1 DSC2 MMP3 SSTR2 CDH11 DSP MST1R FGFBP1 FLT4 VCAN ITGA7 ITGB3 WNT11 IL1RN MMP13 WNT5B RORB MTSS1 CDH6 CTSL IGF1 KISS1R COL3A1 TMEM132A IL1B TGFB2 FGFR4 SOX10 TSHR CDKN2A
